Paper: PMC6828175
Source: Rummagene, which extracts columns of genes from supplementary tables. Genes are given as human symbols even where the study used another organism, and not in the table's order.

Column: v1.xml--Gene
Genes (23): TGFB1 RUNX1 HLA-A THBS1 S100A9 RPL13 CASP1 GAPDH CD274 CARD16 GADD45G SOX4 CEBPB TNFSF14 STAT3 B2M S100A8 NOS2 ARG1 SMAD7 VNN1 CD36 CYBB
